Source: Rummagene, which extracts columns of genes from supplementary tables. Genes are given as human symbols even where the study used another organism, and not in the table's order.

Genes (5): ACVRL1, CDH5, CXCL12, DUSP1, HBA1
Column: v1.xml-Table_1-Genes

Genes (6): ACVRL1, CXCL12, GNG12, HBA2, NOTCH1, PCDHB9
Column: v1.xml-Table_1-Unnamed_5

Genes (7): ACVRL1, AFDN, FAT2, FOS, HBB, TGFA, VWF
Column: v1.xml-Table_1-Unnamed_6

Genes (7): BOC, HBD, NOTCH1, PCDH17, PROS1, TEK, TGFA
Column: v1.xml-Table_1-Unnamed_7

Genes (5): CXCL12, ENPEP, NOTCH1, PCDH17, SDC1
Column: v1.xml-Table_1-Unnamed_8

Genes (14): ABCF1, BAG6, C6orf47, C6orf62, C6orf89, CSNK2B, EHMT2, MDC1, MTCH1, OR2B6, TDP2, TUBB, ZNF184, ZNF217
Column: v1.xml-Table_2-Unnamed_1

Paper: PMC3677826
